Paper: PMC4022579
Source: Rummagene, which extracts columns of genes from supplementary tables. Genes are given as human symbols even where the study used another organism, and not in the table's order.

Column: pone.0097640.s011.xls-protein-analyte_id
Caption: correspond to different repetitions of the cross-validation procedure. The extracted signatures are shown in **Table S1**  Signatures for C vs. NC discrimination. The tables list the signatures inferred for the discrimination of carcinogenic and non-carcinogenic chemicals for each signature type (single-platform features: mRNA, miRNA, and protein expression as well as cross-platform features: molecular interaction (MI) and pathway enrichment (PE) features).(XLS)  Click here for additional data file
Genes (14): H3C1, MCL1, IGFBP1, MET, AVEN, STAT5A, HDAC6, JUN, GLUL, CYP2C8, SOCS3, CDKN1B, DUSP4, BAX
